Paper: PMC6075738 (part 17 of 18)
Gene lists read by software from the paper's tables and supplementary files (Rummagene). Names were converted to human gene symbols, whatever the organism studied; row order is not kept.

Column: NIHMS977848-supplement-6.xlsx-MixedTumorsNoDom_to_Other-Unnamed_1
Caption: we defined a ranked series of miRNAs that distinguish seminoma, EC, and other NSGCTs (**Table S5**)
Genes (1935): AADACL3 ABCA8 ABCC6 ABCC9 ABCG2 ABO ACE2 ACKR3 ACOX2 ACSS3 ACTA1 ACTL6B ADAMTS1 ADAMTS10 ADAMTS16 ADAMTS18 ADAMTS2 ADAMTS4 ADAMTS5 ADAMTS7 ADAMTS9 ADCY2 ADCY5 ADCY9 ADCYAP1R1 ADGRA1 ADGRA2 ADGRB2 ADGRF4 ADGRF5 ADGRG6 ADGRG7 ADGRL2 ADGRL4 ADGRV1 ADH6 ADRA1A ADRA1B ADRA1D AFP AGBL4 AGMAT AGO4 AGPAT3 AGR2 AGRN AGT AGTR1 AGXT2 AHCYL1 AHSG AIFM3 AJAP1 AKR1D1 ALDH1A2 ALDH1B1 ALDH3A2 ALDH3B2 ALDOB ALG11 ALKAL1 ALOXE3 ALPI ALPK2 ALS2CL AMBN AMBP AMER2 AMIGO3 AMMECR1 AMN AMOT AMOTL1 AMOTL2 AMPH AMT ANG ANGPT1 ANGPT2 ANGPTL2 ANGPTL3 ANGPTL6 ANK2 ANKFN1 ANKRD1 ANKRD50 ANKS4B ANO1 ANO5 ANPEP ANTXR1 ANXA4 ANXA9 APCDD1L APEH APLN APLNR APOA1 APOA2 APOA4 APOB APOBEC1 APOBEC3B APOC3 APOLD1 APOM APPL1 AQP10 AQP4 ARAF ARAP3 ARC AREG ARF4 ARFGEF3 ARHGAP24 ARHGAP26 ARHGAP6 ARHGEF10L ARHGEF17 ARHGEF19 ARK2C ARL10 ARL14 ARMCX1 ARRDC3 ARSL ASB9 ASCL1 ASGR1 ASGR2 ASL ASPDH ASPG ASPH ASPN ATF1 ATL1 ATOH1 ATP10B ATP13A3 ATP13A4 ATP1B2 ATP6V1G2 ATP8B1 AUTS2 AVPR1A AXL B3GALNT1 B3GALT5 B3GNT5 B4GALNT4 B4GALT4 B9D1 BAALC BACE2 BAIAP2L2 BCAR1 BCAT1 BCHE BCL11A BCL2L14 BCO1 BDKRB2 BDNF BEGAIN BEX1 BEX3 BEX5 BGN BICC1 BMP1 BMP2 BMP3 BMP4 BMP5 BMP7 BMPER BOC BRCC3 BRSK2 BTBD19 C11orf52 C11orf86 C14orf132 C16orf89 C17orf100 C17orf78 C1QL3 C1QTNF12 C1QTNF2 C1R C1orf116 C1orf198 C1orf21 C1orf210 C1orf226 C22orf15 C2orf15 C6orf141 C8orf58 C9orf152 CA12 CA14 CA4 CA7 CABCOCO1 CABLES2 CACHD1 CACNA1A CACNA1C CACNA1D CACNG4 CACNG7 CACNG8 CADPS CALB1 CALCB CALCR CALML5 CAMK2N1 CAP2 CAPN1 CAPN6 CARMIL1 CASK CASP6 CAV2 CBARP CBLN2 CBS CCBE1 CCDC141 CCDC152 CCDC160 CCDC177 CCDC183 CCDC40 CCDC68 CCDC80 CCK CCKBR CCL15 CCN1 CCN2 CCN4 CCNA1 CCND1 CD177 CD200 CD24 CD248 CD36 CD93 CD99 CDC20B CDC42EP5 CDC50B CDCP1 CDH1 CDH11 CDH13 CDH17 CDH20 CDH6 CDH7 CDHR2 CDHR5 CDIP1 CDK14 CDK6 CDKN1A CDKN1C CDRT4 CDX2 CEL CELF3 CELF4 CEMIP2 CEP70 CER1 CERS4 CES2 CFAP100 CFAP144 CFAP45 CFAP77 CFH CFTR CGN CH25H CHADL CHDH CHMP4C CHP2 CHPF CHRDL2 CHRM1 CHRM4 CHRNA9 CHRNB1 CHRNB2 CHST1 CHST13 CHST4 CHST7 CHST9 CHSY3 CIDEC CILK1 CKAP4 CKB CLCF1 CLCN2 CLCN4 CLCN5 CLDN1 CLDN11 CLDN14 CLDN16 CLDN18 CLDN19 CLDN2 CLDN3 CLDN4 CLDN7 CLDN9 CLEC11A CLEC14A CLEC18C CLEC5A CLIC6 CLMP CLRN1 CLVS2 CLXN CMBL CMKLR2 CMTM8 CNKSR3 CNN3 CNTN1 CNTN2 CNTNAP1 CNTNAP2 COL11A1 COL11A2 COL12A1 COL14A1 COL16A1 COL18A1 COL1A1 COL1A2 COL21A1 COL25A1 COL26A1 COL28A1 COL2A1 COL3A1 COL4A1 COL5A1 COL5A2 COL5A3 COL6A1 COL6A2 COL6A3 COL7A1 COL8A2 COL9A1 COL9A2 COLEC10 COLEC12 COMMD2 COPZ2 CPA1 CPA3 CPA6 CPD CPE CPED1 CPLX2 CPNE3 CPOX CPXM1 CPZ CR1L CRABP2 CRB2 CRB3 CREB3L1 CREB5 CRHR2 CRIPTO CRIPTO3 CRISPLD1 CRLF1 CRX CRYBB1 CRYGN CSPG4 CSRNP3 CSRP2 CST1 CST4 CTHRC1 CTNNA1 CTNNB1 CTPS2 CTSE CTTNBP2 CX3CL1 CXADR CXCL1 CXCL5 CXCL6 CXCR1 CXXC4 CYB5D1 CYBRD1 CYGB CYP24A1 CYP26A1 CYP2A6 CYP2B6 CYP2J2 CYP2W1 CYP3A5 CYP3A7 CYP4A11 CYP4F12 CYP4F3 CYTL1 DAAM1 DAAM2 DAB1 DAB2 DACH1 DACT1 DACT3 DAZ1 DCBLD1 DCN DCT DCX DDAH1 DDC DDR2 DEFA6 DEK DENND2A DEPDC1 DEPDC1B DFFB DGKB DGKI DIO3 DIRAS2 DKK1 DKK2 DKK4 DLG2 DLG4 DLGAP2 DLK1 DLL1 DLL4 DLX1 DLX2 DLX5 DLX6 DMBT1 DMKN DMRTA2 DMRTC1B DMTN DNAAF19 DNAH12 DNAH2 DNAJB11 DNAJC12 DNER DNMT3B DOC2B DOK4 DOK5 DOK6 DPP4 DPY19L4 DPYSL3 DPYSL4 DRAXIN DRC7 DRD2 DSC1 DSC3 DSCAM DSCAML1 DSEL DTNA DUSP15 DUSP26 DUSP4 DUSP6 DUSP7 DUSP8 DYNC1I1 DYNC2LI1 DYNLT4 DYNLT5 DZIP1 EBF3 ECEL1 ECHDC1 ECM1 ECRG4 EDARADD EDN1 EDN2 EDN3 EDNRA EDNRB EFCAB14 EFCC1 EFEMP2 EFHC2 EFNA5 EFNB1 EFNB2 EFS EGF EGFL6 EHD2 EHMT2 EIF1B EIF5A2 ELFN1 ELN ELOVL2 EMCN EMID1 EMILIN1 EMILIN3 EMP1 ENPEP ENPP7 ENTPD2 ENTPD3 ENTPD7 ENTREP1 EPB41L1 EPHA1 EPHA2 EPHA3 EPHB1 EPHB2 EPHX2 EPN3 EPS8 EPS8L2 EPS8L3 EPYC ERBB2 ERBB4 EREG ERG ERP27 ERRFI1 ESM1 ETFA ETS2 EVA1A EXOC3L2 EXT1 EXT2 EXTL2 EYA4 EZR F10 F13A1 F2 F2RL2 F3 F5 F7 FAAH2 FABP1 FABP4 FADS1 FADS2 FADS6 FAM107A FAM114A1 FAM131B FAM163A FAM167A FAM171B FAM174B FAM184B FAM20C FAM3D FAM43A FAM89A FAP FAT3 FAT4 FBLN1 FBLN2 FBLN7 FBN1 FBN2 FERMT1 FERMT2 FEZ1 FEZF1 FGB FGF1 FGF17 FGF2 FGF3 FHL1 FIBIN FIGN FJX1 FKBP10 FKBP7 FLII FLNC FLRT2 FLRT3 FLT1 FMO1 FMO5 FMOD FN1 FNDC3B FOLH1 FOSL1 FOSL2 FOXA1 FOXA2 FOXB1 FOXC2 FOXD1 FOXD3 FOXF1 FOXF2 FOXI2 FOXJ1 FOXL1 FOXO3B FOXP4 FOXQ1 FOXS1 FREM1 FRMD4B FRMPD4 FRZB FSHR FST FSTL1 FTCD FUCA2 FUT2 FUT6 FUT9 FXYD3 FYB2 FZD1 FZD2 FZD7 GABRA2 GABRA4 GABRB3 GABRD GABRG1 GABRP GABRR1 GAD2 GADD45A GAL GAL3ST4 GALE GALNT10 GALNT18 GALNT3 GALNT4 GALNT5 GALNT9 GALT GAMT GAP43 GAS2 GASK1B GATA2 GATA5 GATA6 GDAP1L1 GDF10 GDF15 GEM GFAP GFI1B GFPT2 GFRA2 GGT6 GHR GIPC2 GIPC3 GJA1 GJA5 GJB1 GJB3 GJB4 GJC3 GLI3 GLIS1 GLOD4 GLOD5 GLP1R GLS GLT8D2 GMDS GNAI1 GNB3 GNG11 GNPNAT1 GNRHR GORASP1 GP2 GPA33 GPC3 GPC4 GPC6 GPD1L GPM6B GPR143 GPR26 GPR37 GPR50 GPR62 GPR87 GPR88 GPRASP3 GPRIN2 GPSM1 GPX7 GPX8 GRAMD2B GREM1 GRHL2 GRHL3 GRIA1 GRIA3 GRIA4 GRIK1 GRIK2 GRIK3 GRIK5 GRIN1 GRIN2B GRIN3B GRIP1 GRM3 GRM5 GRPR GSC GSG1L GSTM2 GULP1 H3C14 HABP2 HACE1 HAND1 HAND2 HAPLN1 HAPLN4 HAS2 HAS3 HAVCR1 HCN3 HDAC11 HEBP1 HECW1 HEPACAM HEPH HES1 HES5 HES6 HEY1 HEYL HGD HGF HHIP HHLA2 HIC1 HID1 HIF3A HIGD1A HIP1 HMCN1 HMGA2 HMGCLL1 HMGCS1 HMGCS2 HMX1 HNF1A HNF4A HNF4G HOATZ HOGA1 HOOK1 HOOK2 HOXA10 HOXA11 HOXA13 HOXA5 HOXA6 HOXA9 HOXB13 HOXB6 HOXB8 HOXC11 HOXD10 HOXD11 HP HPCAL1 HPGD HPGDS HPN HPR HRCT1 HRH1 HRH2 HRH3 HS3ST1 HS3ST5 HS6ST1 HS6ST2 HS6ST3 HSD11B2 HSD17B2 HSPA12A HSPG2 HTR1E HTR2A HTR2C HTR4 HTRA1 HTRA3 IBSP ID1 ID3 IFITM5 IGDCC3 IGDCC4 IGF2 IGF2BP2 IGF2BP3 IGFBP3 IGFBP5 IGSF9 IHH IKBIP IL11RA IL17RB IL17RC IL17RD IL17RE IL1RAP IL1RAPL2 IL34 IL5RA INHBA INKA1 INKA2 INS-IGF2 INSM1 INSRR IP6K3 IRF2BP2 IRS4 ISL1 ISM1 ISX ITGA1 ITGA11 ITGA2 ITGA3 ITGA8 ITGA9 ITGAV ITGB5 ITGB6 ITGB8 ITIH2 ITIH3 ITLN2 ITPRID1 IVNS1ABP JAG1 JAZF1 JPH1 JPH2 JUN KALRN KAZALD1 KCNA5 KCNE4 KCNF1 KCNH8 KCNIP1 KCNJ13 KCNJ15 KCNJ16 KCNJ3 KCNK1 KCNK17 KCNK5 KCNMB2 KCNMB4 KCNN2 KCNQ2 KCNT1 KCNT2 KCNV1 KCTD14 KCTD17 KDELR2 KDELR3 KDR KDSR KHDRBS1 KHK KIAA0753 KIAA0825 KIAA1217 KIF1A KIF26B KIF4A KIF4B KISS1R KITLG KL KLC4 KLF3 KLHDC7A KLHL31 KLHL7 KLK6 KNDC1 KRT1 KRT15 KRT16 KRT17 KRT18 KRT19 KRT23 KRT5 KRT8 KRT80 KRT81 LAMA2 LAMA4 LAMB1 LAMB2 LAMB3 LAMB4 LAMC2 LBX2 LCN15 LCTL LDB2 LDLR LEFTY1 LEPROT LGALS12 LGALS4 LGI1 LGI3 LGR5 LHFPL1 LHX1 LHX5 LIF LIMA1 LIMCH1 LIPC LIPG LIX1 LMNA LMNTD1 LMO1 LMO7 LMTK1 LMX1A LOX LOXL4 LPAR1 LPAR4 LRATD1 LRATD2 LRCH2 LRFN5 LRIG3 LRP1 LRP1B LRP2 LRRC1 LRRC10 LRRC15 LRRC17 LRRC18 LRRC2 LRRC20 LRRC3 LRRC31 LRRC32 LRRC3B LRRC41 LRRC4C LRRC55 LRRC8B LRRIQ4 LRRN1 LRRN2 LRRN4 LRRTM2 LRTM1 LSAMP LTBP1 LTBR LUM LURAP1L LY6G6D LY6H LYPD6 LYVE1 MAB21L1 MAB21L2 MAB21L3 MAB21L4 MACC1 MACIR MADCAM1 MAGED2 MAGED4B MAGI1 MAGI2 MAK MAL2 MALL MAML2 MAML3 MAOA MAP1LC3C MAP2K3 MAPK10 MAPT MARCKS MARVELD3 MASP1 MATN1 MATN2 MATN3 MBTPS2 MCAM MCF2L MCFD2 MCHR1 MDK ME3 MECOM MED14 MEGF10 MEIS1 MEIS2 MEIS3 MEOX2 MERTK MEST MET METTL24 MFAP2 MFAP4 MFRP MFSD6L MGP MID1 MID2 MINPP1 MISO1 MISP MKX MLC1 MLLT11 MLXIPL MMEL1 MMP1 MMP10 MMP11 MMP13 MMP14 MMP23B MMP7 MMRN2 MN1 MOB3B MOGAT2 MOGAT3 MORF4L2 MOXD1 MPPED1 MPPED2 MPST MPZL2 MRC2 MRGPRF MRO MSLN MSRB3 MSX1 MT3 MTARC2 MTMR11 MTTP MUC13 MUC17 MUC2 MUC20 MUC5B MXRA5 MXRA8 MYC MYCT1 MYH10 MYH2 MYL4 MYL7 MYO5B MYORG NAGS NAT8 NAV2 NCAM1 NCAPD2 NCBP3 NCOR2 NDNF NECAB2 NECTIN1 NECTIN3 NEDD4L NEFM NES NET1 NEU1 NEUROG2 NFIX NGF NGFR NHERF4 NHLH1 NHLH2 NHS NHSL1 NHSL2 NHSL3 NID1 NID2 NIPAL4 NKAIN1 NKX2-3 NKX2-5 NKX3-2 NLGN1 NLGN3 NMNAT2 NMRK2 NNAT NOG NOS1AP NOTCH1 NOTCH3 NOTUM NOX4 NPAS2 NPB NPC1L1 NPPC NPR1 NPR2 NPR3 NPTX1 NPTXR NPY NR0B2 NR1I2 NR2E1 NR2F1 NREP NRN1 NRSN1 NT5E NTM NTN1 NTN3 NTN4 NTRK2 NTS NTSR1 NUAK1 NUCKS1 NUP62CL NXN NXPH1 NYAP2 OAF OBSL1 OCIAD2 ODC1 OGN OIT3 OLFM3 OLFM4 OLFML2A OLFML2B OLFML3 OLIG2 OR51E1 OSBP2 OSBPL10 OSR1 OTX1 OTX2 OVOL1 OXR1 P2RY1 P3H1 P3H3 P3H4 P4HA1 P4HTM PADI1 PALM2AKAP2 PAMR1 PAPPA PAPPA2 PAPSS2 PAQR5 PAQR9 PARM1 PARVA PAWR PAX1 PAX6 PBRM1 PCCA PCDH10 PCDH11X PCDH12 PCDH18 PCDH19 PCDH8 PCDHA4 PCDHAC2 PCDHB10 PCDHB2 PCDHB5 PCDHB6 PCDHB7 PCDHB9 PCDHGB6 PCNP PCOLCE PCP4 PCSK2 PCSK9 PCYT1B PDE10A PDE11A PDE1A PDE3A PDE4D PDE5A PDE6A PDE6B PDE7B PDE9A PDGFA PDGFRA PDGFRB PDHA1 PDIA6 PDX1 PDYN PDZD4 PDZD7 PDZK1 PDZK1IP1 PDZRN3 PEAR1 PELI1 PELI2 PER1 PERP PFN2 PGAP4 PGLYRP1 PGM1 PGM2L1 PGRMC1 PHACTR2 PHACTR3 PHC2 PHEX PHF21B PHLDA1 PHLPP1 PHYH PHYHIPL PI15 PID1 PIGF PIGK PIGU PIMREG PIPOX PITX2 PJA1 PKDCC PKIG PKLR PKNOX2 PKP1 PKP3 PLA2G12B PLA2G3 PLA2G4A PLAAT3 PLAC9 PLAGL1 PLAT PLCB4 PLCH1 PLCXD3 PLD2 PLEK2 PLEKHA6 PLEKHG1 PLEKHG6 PLK2 PLPP2 PLPP3 PLPPR1 PLPPR5 PLS1 PLSCR1 PLXNA3 PLXNA4 PLXNB1 PMEL PMEPA1 PMP22 PNLIPRP1 PNMA6A PNPLA5 POC1B PODNL1 PODXL POF1B POGLUT2 POGLUT3 POLR2G POSTN POU2F3 POU4F3 PPARGC1A PPEF1 PPL PPP1R17 PPP1R3G PPP2R2B PRAC1 PRAG1 PRAMEF18 PRAMEF8 PRAP1 PRDM16 PRDM5 PRELID2 PREX2 PRG4 PRICKLE1 PRKAR1B PRND PROC PRODH2 PROKR1 PROM2 PROX1 PRPS1 PRR15L PRR29 PRRX1 PRSS1 PRSS22 PRSS3 PRSS33 PRSS35 PRSS8 PRTFDC1 PTCHD4 PTGER1 PTGER3 PTGFR PTGIS PTN PTP4A1 PTPRD PTPRH PTPRK PTPRO PTPRZ1 PTX3 PXDN QPCT RAB17 RAB26 RAB9A RABL3 RAI14 RALYL RASD2 RASL11B RASSF10 RASSF8 RBBP7 RBBP8NL RBFOX2 RBM7 RBMS3 RBP1 RBP4 RCAN1 RCN1 RCN3 REG4 REN REPS2 RERG RFLNA RFLNB RGL3 RGN RGS4 RHBDF1 RHBDL3 RHBG RHOBTB1 RHOD RHOJ RIMBP2 RIN1 RIPOR3 RIPPLY3 RIT2 RNASE1 RNASE2 RNASE4 RND3 RNF112 RNF128 RNF152 RNF217 ROBO1 ROBO4 ROR1 RPH3AL RRBP1 RRM2 RSPO2 RSPO4 RTL1 RTL8A RTL8B RTN4 RTP1 RUNX1T1 S100A14 S100A16 S100A2 S100P S1PR2 S1PR3 SACK1B SACK1E SACK1G SALL3 SAMD14 SAT2 SATB2 SBK2 SBSPON SCARF2 SCD5 SCG2 SCGN SCHIP1 SCN4B SCN5A SCNN1A SCNN1B SCNN1G SCRG1 SCRT2 SDC1 SDCBP2 SDF4 SDK1 SEC14L2 SEC14L5 SEMA3B SEMA3C SEMA3E SEMA3F SEMA5A SEMA5B SERINC5 SERPINA6 SERPINB5 SERPINC1 SERPIND1 SERPINE2 SERPINF1 SERTAD4 SESN3 SETBP1 SEZ6 SEZ6L SFRP1 SGCD SGIP1 SGSM1 SH3GL1 SH3RF1 SH3RF2 SH3RF3 SHANK2 SHBG SHC3 SHISA2 SHISA7 SHISA9 SHISAL1 SIMC1 SLC10A2 SLC11A1 SLC12A2 SLC12A8 SLC13A2 SLC13A3 SLC13A4 SLC13A5 SLC15A1 SLC16A1 SLC16A14 SLC16A2 SLC17A5 SLC17A8 SLC18B1 SLC19A2 SLC19A3 SLC1A1 SLC1A2 SLC22A2 SLC22A23 SLC22A3 SLC22A7 SLC22A8 SLC23A1 SLC25A18 SLC27A2 SLC27A6 SLC29A4 SLC2A1 SLC2A10 SLC2A13 SLC2A3 SLC30A10 SLC32A1 SLC34A3 SLC35A3 SLC35D3 SLC35E2B SLC35F1 SLC35G2 SLC38A1 SLC38A3 SLC38A4 SLC39A12 SLC39A14 SLC39A2 SLC39A5 SLC3A1 SLC44A3 SLC44A4 SLC44A5 SLC45A1 SLC46A1 SLC4A4 SLC4A7 SLC51B SLC5A12 SLC5A2 SLC5A9 SLC6A13 SLC6A15 SLC6A19 SLC6A4 SLC7A14 SLC7A9 SLC8A3 SLC9A2 SLC9A7 SLCO2A1 SLIT2 SLIT3 SLITRK6 SMAD4 SMAD6 SMAD7 SMARCA1 SMIM24 SMPDL3B SMS SMTN SMTNL2 SNAI2 SNCAIP SNCG SNURF SNX15 SNX7 SORCS1 SORCS2 SORCS3 SOST SOWAHB SOX1 SOX10 SOX11 SOX2 SOX21 SOX3 SOX7 SOX9 SP5 SP8 SP9 SPAG16 SPARC SPART SPATS2L SPDEF SPIN2A SPIN4 SPINK1 SPOCK1 SPOCK3 SPON1 SPP1 SPRY1 SPRY2 SPTLC3 SPTSSB SRD5A2 SRL SRPX SRPX2 SRRM4 SSH3 SSPN SSTR1 SSTR2 SSTR5 ST14 ST18 ST3GAL6 ST6GAL2 ST8SIA2 ST8SIA3 STAB1 STAC STARD13 STARD4 STC1 STC2 STK26 STMN2 STYK1 SULF1 SULT1B1 SULT1C4 SULT1E1 SV2A SYDE1 SYNE4 SYNPR SYP SYT1 SYT11 SYT13 SYT17 SYT4 SYT6 TAB3 TACR1 TAFA2 TBC1D12 TBC1D16 TBC1D8B TBL1XR1 TBR1 TBX15 TBX2 TBX3 TBX4 TBX5 TCEAL2 TCEAL5 TCEAL7 TCEAL8 TCEAL9 TCF21 TCF4 TCF7L1 TCF7L2 TCIM TEAD3 TEKT2 TENM2 TERF1 TF TFE3 TFPI TFPI2 TGFB1I1 TGFB2 TGFBI TGFBR2 THBS1 THBS2 THBS4 THPO THRB THSD7A THSD7B TIE1 TIMP3 TIMP4 TINAGL1 TLCD3A TLCD3B TLE2 TLX1 TM4SF18 TM4SF20 TM4SF4 TM6SF2 TM9SF3 TMC4 TMEFF1 TMEFF2 TMEM100 TMEM107 TMEM117 TMEM125 TMEM130 TMEM132E TMEM151A TMEM158 TMEM184A TMEM198 TMEM200A TMEM204 TMEM229A TMEM240 TMEM256 TMEM26 TMEM35A TMEM38A TMEM45A TMEM47 TMEM59L TMEM64 TMEM82 TMEM92 TMEM98 TMLHE TMPRSS2 TMSB15B TMT1B TMTC2 TNC TNFAIP6 TNFRSF10B TNFRSF11A TNFRSF12A TNFRSF1A TNFSF11 TNIK TNK1 TNMD TNN TNNC1 TNNT3 TNS2 TOP2B TOX3 TP53I3 TPBG TPD52L1 TPPP3 TPRX1 TPSAB1 TPSB2 TRAK1 TRHDE TRIM10 TRIM15 TRIM29 TRIM49 TRIM62 TRIM67 TRIO TRPM3 TSPAN11 TSPAN12 TSPAN8 TTC29 TTLL11 TTR TTYH2 TUBB2A TUBB2B TWIST2 UBA1 UBA5 UCN2 UGDH UGGT2 UGT3A1 UHRF1 UNC13C UNC5A UNC5B UNC5C UNC5D UNC93A UPK1B UPK2 UPK3A USH2A USP11 USP27X USP43 USP44 VASN VAT1L VCAN VDAC1 VEGFA VEPH1 VEZF1 VGF VGLL1 VIL1 VIPR1 VLDLR VSNL1 VSTM2L VSTM4 VTCN1 VTN VWA2 VWA5A VWDE VWF WFDC1 WFDC2 WFIKKN2 WIF1 WLS WNK1 WNT11 WNT16 WNT5A WNT8B WSCD1 WSCD2 WWTR1 XIRP1 XKR5 XKR7 XPNPEP1 XPNPEP2 XPR1 YAP1 YIPF6 ZBTB12 ZC4H2 ZCCHC12 ZDHHC22 ZFHX3 ZFHX4 ZFP36L1 ZIC2 ZIC3 ZIC5 ZKSCAN7 ZMAT4 ZMPSTE24 ZNF445 ZNF462 ZNF469 ZNF474 ZNF503 ZNF620 ZNF629 ZNF630 ZNF660 ZNF703 ZNF764 ZNF843 ZNF860

Column: NIHMS977848-supplement-6.xlsx-MixedTumorsNoDom_to_Other-Unnamed_22; NIHMS977848-supplement-6.xlsx-MixedTumorsNoDom_to_Other-Unnamed_365
Caption: we defined a ranked series of miRNAs that distinguish seminoma, EC, and other NSGCTs (**Table S5**)
Genes (1123): AADACL3 ABCC6 ABCC9 ABCG2 ABO ACKR3 ACOX2 ACSS3 ACTL6B ADAMTS4 ADAMTS7 ADAMTS9 ADCYAP1R1 ADGRA1 ADGRA2 ADGRB2 ADGRF4 ADGRG7 ADH6 ADRA1D AFP AGMAT AGR2 AGRN AGT AGXT2 AHSG AIFM3 AJAP1 AKR1D1 ALDH1A2 ALDOB ALPI ALPK2 ALS2CL AMBN AMBP AMER2 AMN AMOT AMOTL1 AMPH ANG ANGPT2 ANGPTL3 ANGPTL6 ANKFN1 ANKRD1 ANKS4B ANO5 ANPEP ANXA4 ANXA9 APLN APOA1 APOA2 APOA4 APOB APOBEC1 APOC3 APOM AQP10 ARC ARFGEF3 ARHGAP6 ARHGEF10L ARHGEF40 ARK2C ARL14 ARMCX1 ARSL ASCL1 ASGR1 ASGR2 ASL ASPDH ASPG ASPN ATOH1 ATP10B ATP13A4 ATP1B2 ATP8B1 AUTS2 AVPR1A B3GALNT1 B3GALT5 B3GNT5 B4GALT4 BAALC BAIAP2L2 BCL2L14 BCO1 BDKRB2 BEGAIN BEX1 BEX3 BGN BICC1 BMP2 BMP4 BMP5 BMP7 BOC BRSK2 BTBD19 C11orf86 C14orf132 C16orf89 C17orf78 C1QL3 C1QTNF12 C1QTNF2 C1orf116 C1orf210 C1orf226 C22orf15 C9orf152 CA12 CA14 CA4 CA7 CACHD1 CACNA1A CACNA1D CACNG4 CACNG7 CACNG8 CADPS CALB1 CALCB CALCR CAMK2N1 CAPN6 CBLN2 CCDC141 CCDC160 CCDC177 CCDC183 CCDC40 CCDC68 CCK CCKBR CCL15 CCN1 CCN2 CCND1 CD177 CD24 CD248 CD36 CD93 CDC20B CDC42EP5 CDH11 CDH13 CDH17 CDH20 CDHR2 CDHR5 CDK14 CDK6 CDKN1C CDX2 CEL CELF3 CELF4 CER1 CES2 CFAP100 CFAP45 CFTR CH25H CHDH CHP2 CHRM4 CHRNA9 CHRNB2 CHST1 CHST13 CHST7 CHST9 CIDEC CKB CLCN4 CLDN1 CLDN14 CLDN18 CLDN19 CLDN2 CLDN3 CLDN4 CLDN7 CLDN9 CLIC6 CLMP CLRN1 CLXN CMKLR2 CMTM8 CNKSR3 CNN3 CNTN1 CNTN2 COL11A1 COL11A2 COL12A1 COL14A1 COL16A1 COL18A1 COL1A1 COL1A2 COL21A1 COL25A1 COL26A1 COL28A1 COL2A1 COL3A1 COL5A1 COL5A2 COL5A3 COL6A1 COL6A2 COL6A3 COL7A1 COL8A2 COL9A1 COL9A2 COLEC10 COPZ2 CPA1 CPA3 CPLX2 CPZ CRABP2 CRB2 CREB3L1 CREB5 CRHR2 CRIPTO CRIPTO3 CRISPLD1 CRX CSPG4 CSRNP3 CST1 CST4 CTHRC1 CTPS2 CTSE CTTNBP2 CXCL1 CXCL5 CYGB CYP24A1 CYP26A1 CYP2B6 CYP2J2 CYP2W1 CYP3A5 CYP3A7 CYP4A11 CYP4F12 CYP4F3 CYTL1 DAB1 DACH1 DACT1 DAZ1 DCT DCX DDAH1 DDC DDR2 DEFA6 DGKB DGKI DIO3 DIRAS2 DKK1 DKK2 DKK4 DLG2 DLGAP2 DLK1 DLX1 DLX2 DLX5 DLX6 DMBT1 DMRTA2 DMRTC1B DMTN DNAAF19 DNAH12 DNAH2 DNER DNMT3B DOK5 DOK6 DPP4 DPYSL4 DRC7 DRD2 DSCAM DSEL DTNA DUSP15 DUSP26 DUSP4 DUSP8 DYNLT4 DYNLT5 EBF3 ECEL1 ECRG4 EDN1 EDN3 EDNRA EDNRB EFCC1 EFHC2 EFNB1 EGFL6 ELN EMILIN1 EMILIN3 EMP1 ENPEP ENPP7 ENTPD3 EPHA1 EPHA2 EPHA3 EPHX2 EPS8 EPS8L2 EPS8L3 EPYC ERG ERP27 ESM1 ETS2 EVA1A EYA4 F10 F13A1 F2 F2RL2 F5 FAAH2 FABP1 FADS6 FAM107A FAM131B FAM163A FAM167A FAM171B FAM184B FAM3D FAM89A FAT4 FBN2 FERMT1 FEZF1 FGB FGF1 FGF17 FGF2 FGF3 FIBIN FKBP10 FLRT3 FMO1 FMOD FN1 FOLH1 FOSL1 FOXA1 FOXA2 FOXB1 FOXC2 FOXD1 FOXF1 FOXF2 FOXI2 FOXJ1 FOXL1 FOXQ1 FRZB FSHR FST FSTL1 FTCD FUT2 FUT6 FUT9 FXYD3 FYB2 FZD2 FZD7 GABRA2 GABRB3 GABRP GAL GALNT10 GALNT3 GALNT4 GALNT5 GALNT9 GAP43 GAS2 GATA5 GATA6 GDAP1L1 GDF10 GDF15 GFI1B GFPT2 GGT6 GHR GIPC2 GJA1 GJB1 GJC3 GLI3 GLOD5 GLP1R GLT8D2 GP2 GPA33 GPC3 GPC6 GPM6B GPR143 GPR26 GPR50 GPR62 GPR88 GPRIN2 GPX7 GPX8 GRAMD2B GRHL3 GRIA1 GRIA3 GRIK1 GRIK3 GRIK5 GRIN1 GRIN2B GRIN3B GRIP1 GRM3 GRM5 GRPR GSC GULP1 HABP2 HAND1 HAPLN1 HAPLN4 HAS2 HAS3 HAVCR1 HCN3 HECW1 HEPH HES1 HES5 HGD HGF HHIP HHLA2 HID1 HMGA2 HMGCS2 HNF1A HNF4A HNF4G HOATZ HOOK1 HOXA10 HOXA11 HOXA13 HOXA5 HOXA6 HOXA9 HOXB6 HOXB8 HOXC11 HP HPGD HPGDS HPN HPR HRCT1 HRH1 HRH3 HS6ST2 HS6ST3 HSD11B2 HSD17B2 HTR2A HTR2C HTR4 IBSP ID3 IFITM5 IGDCC4 IGF2 IGF2BP3 IGSF9 IHH IL11RA IL17RD IL17RE IL1RAPL2 IL5RA INHBA INS-IGF2 INSM1 IRS4 ISX ITGA1 ITGA2 ITGA8 ITGB6 ITGB8 ITIH2 ITIH3 ITPRID1 JPH1 KALRN KAZALD1 KCNA5 KCNE4 KCNF1 KCNIP1 KCNJ13 KCNJ16 KCNJ3 KCNMB4 KCNQ2 KCNT2 KCNV1 KDELR3 KHK KIF1A KIF26B KISS1R KITLG KL KLHDC7A KLHL31 KNDC1 KRT18 KRT19 KRT8 KRT81 LAMA2 LAMB1 LAMB3 LCN15 LCTL LGALS12 LGALS4 LGI1 LGI3 LGR5 LHX1 LHX5 LIF LIMCH1 LIPC LIPG LIX1 LMO1 LMO7 LMTK1 LMX1A LOX LPAR4 LRATD1 LRFN5 LRIG3 LRP1B LRP2 LRRC1 LRRC15 LRRC17 LRRC18 LRRC2 LRRC31 LRRC3B LRRC4C LRRC55 LRRN1 LRRN2 LRRTM2 LRTM1 LSAMP LUM LURAP1L LY6G6D MAB21L1 MAB21L2 MAB21L4 MACC1 MACIR MADCAM1 MAK MALL MAOA MAPK10 MAPT MARCKS MARVELD3 MASP1 MATN1 MATN3 MCHR1 MECOM MEGF10 MEIS3 MEOX2 MEST MFAP2 MFAP4 MFRP MFSD6L MGP MID1 MID2 MISP MLC1 MLLT11 MLXIPL MMEL1 MMP1 MMP10 MMP13 MN1 MOGAT2 MOGAT3 MOXD1 MPPED1 MPZL2 MSX1 MTARC2 MTMR11 MTTP MUC13 MUC17 MUC2 MUC20 MXRA5 MXRA8 MYCT1 MYH2 MYORG NAT8 NAV2 NCAM1 NDNF NECAB2 NECTIN1 NECTIN3 NEDD4L NEFM NES NEUROG2 NGF NHERF4 NHLH1 NHSL1 NID1 NID2 NKAIN1 NKX2-3 NLGN1 NLGN3 NMNAT2 NMRK2 NNAT NOG NOS1AP NOTCH3 NOTUM NPAS2 NPC1L1 NPR3 NPTX1 NPY NR0B2 NR1I2 NR2E1 NR2F1 NRN1 NRSN1 NTM NTN1 NTRK2 NTS NTSR1 NUP62CL NXPH1 NYAP2 OAF ODC1 OGN OIT3 OLFM3 OLFM4 OLFML2B OSBP2 OSBPL10 OSR1 OTX1 OTX2 OVOL1 P2RY1 P3H3 PADI1 PALM2AKAP2 PAMR1 PAPPA PAPPA2 PAPSS2 PAQR5 PAX6 PCDH11X PCDH12 PCDH18 PCDH19 PCDHA4 PCDHAC2 PCDHB10 PCDHB5 PCDHB6 PCDHB7 PCDHB9 PCDHGB6 PCOLCE PCP4 PCSK2 PCYT1B PDE10A PDE11A PDE1A PDGFRA PDGFRB PDYN PDZD4 PDZD7 PDZK1 PDZK1IP1 PDZRN3 PEAR1 PGLYRP1 PGM1 PGRMC1 PHACTR3 PHEX PHF21B PHLDA1 PHYHIPL PID1 PIMREG PIPOX PJA1 PKDCC PKLR PKNOX2 PLA2G12B PLA2G3 PLAC9 PLAGL1 PLAT PLCH1 PLCXD3 PLEKHA6 PLEKHG6 PLK2 PLPP2 PLPPR1 PLS1 PNLIPRP1 PNMA6A PNPLA5 PODNL1 POF1B POSTN POU2F3 POU4F3 PPARGC1A PPEF1 PPL PPP1R17 PPP1R3G PPP2R2B PRAMEF18 PRAP1 PRDM16 PRDM5 PRELID2 PREX2 PRG4 PRKAR1B PRND PROC PRODH2 PROKR1 PROX1 PRR15L PRR29 PRRX1 PRSS1 PRSS3 PRSS33 PRSS35 PRSS8 PTCHD4 PTGER1 PTGFR PTGIS PTN PTPRD PTPRH PTPRK PTPRO PTPRZ1 PTX3 RAB17 RAB26 RALYL RASD2 RASL11B RBBP8NL RBMS3 RBP4 RCN3 REG4 REPS2 RFLNA RGN RGS4 RHBG RHOBTB1 RIMBP2 RIN1 RIPOR3 RIPPLY3 RIT2 RNASE2 RND3 RNF128 ROR1 RPH3AL RSPO2 RTL1 RTP1 RUNX1T1 S100A14 S100P SACK1B SACK1E SALL3 SATB2 SBSPON SCARF2 SCD5 SCG2 SCGN SCNN1B SCNN1G SCRT2 SDCBP2 SDK1 SEC14L2 SEMA3B SEMA3E SEMA3F SEMA5A SEMA5B SERPINA6 SERPINC1 SERPIND1 SERTAD4 SESN3 SEZ6 SEZ6L SFRP1 SGCD SGIP1 SH3RF2 SH3RF3 SHANK2 SHBG SHC3 SHISA2 SHISA7 SHISA9 SHISAL1 SLC10A2 SLC12A2 SLC12A8 SLC13A2 SLC13A4 SLC13A5 SLC15A1 SLC16A14 SLC16A2 SLC17A8 SLC18B1 SLC19A3 SLC1A1 SLC1A2 SLC22A2 SLC22A23 SLC22A7 SLC22A8 SLC23A1 SLC27A2 SLC29A4 SLC2A1 SLC2A10 SLC2A3 SLC30A10 SLC32A1 SLC34A3 SLC35D3 SLC35F1 SLC35G2 SLC38A3 SLC38A4 SLC39A12 SLC39A2 SLC39A5 SLC3A1 SLC44A3 SLC44A4 SLC45A1 SLC4A4 SLC4A7 SLC51B SLC5A12 SLC5A2 SLC5A9 SLC6A15 SLC6A4 SLC7A14 SLC7A9 SLC8A3 SLC9A2 SLCO2A1 SLIT2 SLIT3 SMARCA1 SMIM24 SMPDL3B SMTNL2 SNAI2 SNCAIP SNCG SORCS2 SORCS3 SOST SOWAHB SOX1 SOX11 SOX2 SOX21 SOX3 SOX9 SP5 SPDEF SPIN2A SPINK1 SPOCK1 SPOCK3 SPON1 SPP1 SPTLC3 SRD5A2 SRL SRPX SRPX2 SRRM4 SSTR1 SSTR2 SSTR5 ST14 ST18 ST6GAL2 ST8SIA2 ST8SIA3 STC1 STK26 STMN2 STYK1 SULF1 SULT1B1 SULT1E1 SV2A SYNPR SYP SYT11 SYT13 SYT4 SYT6 TACR1 TBC1D8B TBR1 TBX15 TBX4 TCEAL2 TCEAL7 TCF21 TCF7L2 TEKT2 TERF1 TF TFPI TFPI2 THBS1 THBS2 THBS4 THPO THRB THSD7A TIMP4 TLCD3A TLCD3B TM4SF18 TM4SF20 TM6SF2 TMC4 TMEM100 TMEM117 TMEM125 TMEM132E TMEM151A TMEM158 TMEM184A TMEM198 TMEM200A TMEM229A TMEM35A TMEM47 TMEM59L TMEM82 TMEM92 TMEM98 TMPRSS2 TMT1B TNC TNFAIP6 TNFRSF11A TNFRSF12A TNFSF11 TNIK TNMD TNN TOX3 TPPP3 TPRX1 TPSAB1 TPSB2 TRHDE TRIM10 TRIM15 TRIM67 TRPM3 TSPAN11 TSPAN12 TSPAN8 TTC29 TTR TUBB2A TUBB2B TWIST2 UCN2 UGT3A1 UNC13C UNC5D UNC93A UPK2 UPK3A USH2A USP44 VASN VAT1L VCAN VEPH1 VGLL1 VIL1 VIPR1 VSNL1 VSTM2L VSTM4 VTN WFDC2 WFIKKN2 WIF1 WLS WNT11 WNT5A WNT8B WSCD2 WWTR1 XKR5 XKR7 XPNPEP2 ZCCHC12 ZDHHC22 ZFHX4 ZIC2 ZIC3 ZIC5 ZNF474 ZNF620 ZNF843

Column: NIHMS977848-supplement-6.xlsx-MixedTumorsNoDom_to_Other-Unnamed_53
Caption: we defined a ranked series of miRNAs that distinguish seminoma, EC, and other NSGCTs (**Table S5**)
Genes (1124): AADACL3 ABCC6 ABCC9 ABCG2 ABO ACKR3 ACOX2 ACSS3 ACTL6B ADAMTS4 ADAMTS7 ADAMTS9 ADCYAP1R1 ADGRA1 ADGRA2 ADGRB2 ADGRF4 ADGRG7 ADH6 ADRA1D AFP AGMAT AGR2 AGRN AGT AGXT2 AHSG AIFM3 AJAP1 AKR1D1 ALDH1A2 ALDOB ALPI ALPK2 ALS2CL AMBN AMBP AMER2 AMN AMOT AMOTL1 AMPH ANG ANGPT2 ANGPTL3 ANGPTL6 ANKFN1 ANKRD1 ANKS4B ANO5 ANPEP ANXA4 ANXA9 APLN APOA1 APOA2 APOA4 APOB APOBEC1 APOC3 APOM AQP10 ARC ARFGEF3 ARHGAP6 ARHGEF10L ARHGEF40 ARK2C ARL14 ARMCX1 ARSL ASCL1 ASGR1 ASGR2 ASL ASPDH ASPG ASPN ATOH1 ATP10B ATP13A4 ATP1B2 ATP8B1 AUTS2 AVPR1A B3GALNT1 B3GALT5 B3GNT5 B4GALT4 BAALC BAIAP2L2 BCL2L14 BCO1 BDKRB2 BEGAIN BEX1 BEX3 BGN BICC1 BMP2 BMP4 BMP5 BMP7 BOC BRSK2 BTBD19 C11orf86 C14orf132 C16orf89 C17orf78 C1QL3 C1QTNF12 C1QTNF2 C1orf116 C1orf210 C1orf226 C2 C22orf15 C9orf152 CA12 CA14 CA4 CA7 CACHD1 CACNA1A CACNA1D CACNG4 CACNG7 CACNG8 CADPS CALB1 CALCB CALCR CAMK2N1 CAPN6 CBLN2 CCDC141 CCDC160 CCDC177 CCDC183 CCDC40 CCDC68 CCK CCKBR CCL15 CCN1 CCN2 CCND1 CD177 CD24 CD248 CD36 CD93 CDC20B CDC42EP5 CDH11 CDH13 CDH17 CDH20 CDHR2 CDHR5 CDK14 CDK6 CDKN1C CDX2 CEL CELF3 CELF4 CER1 CES2 CFAP100 CFAP45 CFTR CH25H CHDH CHP2 CHRM4 CHRNA9 CHRNB2 CHST1 CHST13 CHST7 CHST9 CIDEC CKB CLCN4 CLDN1 CLDN14 CLDN18 CLDN19 CLDN2 CLDN3 CLDN4 CLDN7 CLDN9 CLIC6 CLMP CLRN1 CLXN CMKLR2 CMTM8 CNKSR3 CNN3 CNTN1 CNTN2 COL11A1 COL11A2 COL12A1 COL14A1 COL16A1 COL18A1 COL1A1 COL1A2 COL21A1 COL25A1 COL26A1 COL28A1 COL2A1 COL3A1 COL5A1 COL5A2 COL5A3 COL6A1 COL6A2 COL6A3 COL7A1 COL8A2 COL9A1 COL9A2 COLEC10 COPZ2 CPA1 CPA3 CPLX2 CPZ CRABP2 CRB2 CREB3L1 CREB5 CRHR2 CRIPTO CRIPTO3 CRISPLD1 CRX CSPG4 CSRNP3 CST1 CST4 CTHRC1 CTPS2 CTSE CTTNBP2 CXCL1 CXCL5 CYGB CYP24A1 CYP26A1 CYP2B6 CYP2J2 CYP2W1 CYP3A5 CYP3A7 CYP4A11 CYP4F12 CYP4F3 CYTL1 DAB1 DACH1 DACT1 DAZ1 DCT DCX DDAH1 DDC DDR2 DEFA6 DGKB DGKI DIO3 DIRAS2 DKK1 DKK2 DKK4 DLG2 DLGAP2 DLK1 DLX1 DLX2 DLX5 DLX6 DMBT1 DMRTA2 DMRTC1B DMTN DNAAF19 DNAH12 DNAH2 DNER DNMT3B DOK5 DOK6 DPP4 DPYSL4 DRC7 DRD2 DSCAM DSEL DTNA DUSP15 DUSP26 DUSP4 DUSP8 DYNLT4 DYNLT5 EBF3 ECEL1 ECRG4 EDN1 EDN3 EDNRA EDNRB EFCC1 EFHC2 EFNB1 EGFL6 ELN EMILIN1 EMILIN3 EMP1 ENPEP ENPP7 ENTPD3 EPHA1 EPHA2 EPHA3 EPHX2 EPS8 EPS8L2 EPS8L3 EPYC ERG ERP27 ESM1 ETS2 EVA1A EYA4 F10 F13A1 F2 F2RL2 F5 FAAH2 FABP1 FADS6 FAM107A FAM131B FAM163A FAM167A FAM171B FAM184B FAM3D FAM89A FAT4 FBN2 FERMT1 FEZF1 FGB FGF1 FGF17 FGF2 FGF3 FIBIN FKBP10 FLRT3 FMO1 FMOD FN1 FOLH1 FOSL1 FOXA1 FOXA2 FOXB1 FOXC2 FOXD1 FOXF1 FOXF2 FOXI2 FOXJ1 FOXL1 FOXQ1 FRZB FSHR FST FSTL1 FTCD FUT2 FUT6 FUT9 FXYD3 FYB2 FZD2 FZD7 GABRA2 GABRB3 GABRP GAL GALNT10 GALNT3 GALNT4 GALNT5 GALNT9 GAP43 GAS2 GATA5 GATA6 GDAP1L1 GDF10 GDF15 GFI1B GFPT2 GGT6 GHR GIPC2 GJA1 GJB1 GJC3 GLI3 GLOD5 GLP1R GLT8D2 GP2 GPA33 GPC3 GPC6 GPM6B GPR143 GPR26 GPR50 GPR62 GPR88 GPRIN2 GPX7 GPX8 GRAMD2B GRHL3 GRIA1 GRIA3 GRIK1 GRIK3 GRIK5 GRIN1 GRIN2B GRIN3B GRIP1 GRM3 GRM5 GRPR GSC GULP1 HABP2 HAND1 HAPLN1 HAPLN4 HAS2 HAS3 HAVCR1 HCN3 HECW1 HEPH HES1 HES5 HGD HGF HHIP HHLA2 HID1 HMGA2 HMGCS2 HNF1A HNF4A HNF4G HOATZ HOOK1 HOXA10 HOXA11 HOXA13 HOXA5 HOXA6 HOXA9 HOXB6 HOXB8 HOXC11 HP HPGD HPGDS HPN HPR HRCT1 HRH1 HRH3 HS6ST2 HS6ST3 HSD11B2 HSD17B2 HTR2A HTR2C HTR4 IBSP ID3 IFITM5 IGDCC4 IGF2 IGF2BP3 IGSF9 IHH IL11RA IL17RD IL17RE IL1RAPL2 IL5RA INHBA INS-IGF2 INSM1 IRS4 ISX ITGA1 ITGA2 ITGA8 ITGB6 ITGB8 ITIH2 ITIH3 ITPRID1 JPH1 KALRN KAZALD1 KCNA5 KCNE4 KCNF1 KCNIP1 KCNJ13 KCNJ16 KCNJ3 KCNMB4 KCNQ2 KCNT2 KCNV1 KDELR3 KHK KIF1A KIF26B KISS1R KITLG KL KLHDC7A KLHL31 KNDC1 KRT18 KRT19 KRT8 KRT81 LAMA2 LAMB1 LAMB3 LCN15 LCTL LGALS12 LGALS4 LGI1 LGI3 LGR5 LHX1 LHX5 LIF LIMCH1 LIPC LIPG LIX1 LMO1 LMO7 LMTK1 LMX1A LOX LPAR4 LRATD1 LRFN5 LRIG3 LRP1B LRP2 LRRC1 LRRC15 LRRC17 LRRC18 LRRC2 LRRC31 LRRC3B LRRC4C LRRC55 LRRN1 LRRN2 LRRTM2 LRTM1 LSAMP LUM LURAP1L LY6G6D MAB21L1 MAB21L2 MAB21L4 MACC1 MACIR MADCAM1 MAK MALL MAOA MAPK10 MAPT MARCKS MARVELD3 MASP1 MATN1 MATN3 MCHR1 MECOM MEGF10 MEIS3 MEOX2 MEST MFAP2 MFAP4 MFRP MFSD6L MGP MID1 MID2 MISP MLC1 MLLT11 MLXIPL MMEL1 MMP1 MMP10 MMP13 MN1 MOGAT2 MOGAT3 MOXD1 MPPED1 MPZL2 MSX1 MTARC2 MTMR11 MTTP MUC13 MUC17 MUC2 MUC20 MXRA5 MXRA8 MYCT1 MYH2 MYORG NAT8 NAV2 NCAM1 NDNF NECAB2 NECTIN1 NECTIN3 NEDD4L NEFM NES NEUROG2 NGF NHERF4 NHLH1 NHSL1 NID1 NID2 NKAIN1 NKX2-3 NLGN1 NLGN3 NMNAT2 NMRK2 NNAT NOG NOS1AP NOTCH3 NOTUM NPAS2 NPC1L1 NPR3 NPTX1 NPY NR0B2 NR1I2 NR2E1 NR2F1 NRN1 NRSN1 NTM NTN1 NTRK2 NTS NTSR1 NUP62CL NXPH1 NYAP2 OAF ODC1 OGN OIT3 OLFM3 OLFM4 OLFML2B OSBP2 OSBPL10 OSR1 OTX1 OTX2 OVOL1 P2RY1 P3H3 PADI1 PALM2AKAP2 PAMR1 PAPPA PAPPA2 PAPSS2 PAQR5 PAX6 PCDH11X PCDH12 PCDH18 PCDH19 PCDHA4 PCDHAC2 PCDHB10 PCDHB5 PCDHB6 PCDHB7 PCDHB9 PCDHGB6 PCOLCE PCP4 PCSK2 PCYT1B PDE10A PDE11A PDE1A PDGFRA PDGFRB PDYN PDZD4 PDZD7 PDZK1 PDZK1IP1 PDZRN3 PEAR1 PGLYRP1 PGM1 PGRMC1 PHACTR3 PHEX PHF21B PHLDA1 PHYHIPL PID1 PIMREG PIPOX PJA1 PKDCC PKLR PKNOX2 PLA2G12B PLA2G3 PLAC9 PLAGL1 PLAT PLCH1 PLCXD3 PLEKHA6 PLEKHG6 PLK2 PLPP2 PLPPR1 PLS1 PNLIPRP1 PNMA6A PNPLA5 PODNL1 POF1B POSTN POU2F3 POU4F3 PPARGC1A PPEF1 PPL PPP1R17 PPP1R3G PPP2R2B PRAMEF18 PRAP1 PRDM16 PRDM5 PRELID2 PREX2 PRG4 PRKAR1B PRND PROC PRODH2 PROKR1 PROX1 PRR15L PRR29 PRRX1 PRSS1 PRSS3 PRSS33 PRSS35 PRSS8 PTCHD4 PTGER1 PTGFR PTGIS PTN PTPRD PTPRH PTPRK PTPRO PTPRZ1 PTX3 RAB17 RAB26 RALYL RASD2 RASL11B RBBP8NL RBMS3 RBP4 RCN3 REG4 REPS2 RFLNA RGN RGS4 RHBG RHOBTB1 RIMBP2 RIN1 RIPOR3 RIPPLY3 RIT2 RNASE2 RND3 RNF128 ROR1 RPH3AL RSPO2 RTL1 RTP1 RUNX1T1 S100A14 S100P SACK1B SACK1E SALL3 SATB2 SBSPON SCARF2 SCD5 SCG2 SCGN SCNN1B SCNN1G SCRT2 SDCBP2 SDK1 SEC14L2 SEMA3B SEMA3E SEMA3F SEMA5A SEMA5B SERPINA6 SERPINC1 SERPIND1 SERTAD4 SESN3 SEZ6 SEZ6L SFRP1 SGCD SGIP1 SH3RF2 SH3RF3 SHANK2 SHBG SHC3 SHISA2 SHISA7 SHISA9 SHISAL1 SLC10A2 SLC12A2 SLC12A8 SLC13A2 SLC13A4 SLC13A5 SLC15A1 SLC16A14 SLC16A2 SLC17A8 SLC18B1 SLC19A3 SLC1A1 SLC1A2 SLC22A2 SLC22A23 SLC22A7 SLC22A8 SLC23A1 SLC27A2 SLC29A4 SLC2A1 SLC2A10 SLC2A3 SLC30A10 SLC32A1 SLC34A3 SLC35D3 SLC35F1 SLC35G2 SLC38A3 SLC38A4 SLC39A12 SLC39A2 SLC39A5 SLC3A1 SLC44A3 SLC44A4 SLC45A1 SLC4A4 SLC4A7 SLC51B SLC5A12 SLC5A2 SLC5A9 SLC6A15 SLC6A4 SLC7A14 SLC7A9 SLC8A3 SLC9A2 SLCO2A1 SLIT2 SLIT3 SMARCA1 SMIM24 SMPDL3B SMTNL2 SNAI2 SNCAIP SNCG SORCS2 SORCS3 SOST SOWAHB SOX1 SOX11 SOX2 SOX21 SOX3 SOX9 SP5 SPDEF SPIN2A SPINK1 SPOCK1 SPOCK3 SPON1 SPP1 SPTLC3 SRD5A2 SRL SRPX SRPX2 SRRM4 SSTR1 SSTR2 SSTR5 ST14 ST18 ST6GAL2 ST8SIA2 ST8SIA3 STC1 STK26 STMN2 STYK1 SULF1 SULT1B1 SULT1E1 SV2A SYNPR SYP SYT11 SYT13 SYT4 SYT6 TACR1 TBC1D8B TBR1 TBX15 TBX4 TCEAL2 TCEAL7 TCF21 TCF7L2 TEKT2 TERF1 TF TFPI TFPI2 THBS1 THBS2 THBS4 THPO THRB THSD7A TIMP4 TLCD3A TLCD3B TM4SF18 TM4SF20 TM6SF2 TMC4 TMEM100 TMEM117 TMEM125 TMEM132E TMEM151A TMEM158 TMEM184A TMEM198 TMEM200A TMEM229A TMEM35A TMEM47 TMEM59L TMEM82 TMEM92 TMEM98 TMPRSS2 TMT1B TNC TNFAIP6 TNFRSF11A TNFRSF12A TNFSF11 TNIK TNMD TNN TOX3 TPPP3 TPRX1 TPSAB1 TPSB2 TRHDE TRIM10 TRIM15 TRIM67 TRPM3 TSPAN11 TSPAN12 TSPAN8 TTC29 TTR TUBB2A TUBB2B TWIST2 UCN2 UGT3A1 UNC13C UNC5D UNC93A UPK2 UPK3A USH2A USP44 VASN VAT1L VCAN VEPH1 VGLL1 VIL1 VIPR1 VSNL1 VSTM2L VSTM4 VTN WFDC2 WFIKKN2 WIF1 WLS WNT11 WNT5A WNT8B WSCD2 WWTR1 XKR5 XKR7 XPNPEP2 ZCCHC12 ZDHHC22 ZFHX4 ZIC2 ZIC3 ZIC5 ZNF474 ZNF620 ZNF843
